Paper: PMC10807170 (part 10 of 11)
Gene lists read by software from the paper's tables and supplementary files (Rummagene). Names were converted to human gene symbols, whatever the organism studied; row order is not kept.

Column: 12864_2024_10013_MOESM4_ESM.xlsx-EC_DEGs-Unnamed_22
Genes (970): RPL37A, METTL26, ANKS1B, PIGS, VIM, SPON1, MTLN, GDAP1L1, RAB6B, DNER, PLCL1, TMEM256, JPT2, MAVS, RPL26, RABL6, DMKN, APOE, RPL4, CIBAR1, GDF11, STN1, KLF13, KCNMA1, VWA5B2, CCNB1IP1, HRAS, KCNQ2, GAP43, MRPL34, LAMTOR2, THTPA, GNB2, PWWP3A, OXA1L, FLRT3, MRPS12, THRA, MLF2, LOXL1, NELL1, SRP9, TSPAN2, PDLIM7, SLITRK2, COX14, TRAPPC1, CELF3, DHCR7, IFI6, MX1, SLC66A2, CFAP65, RPL38, CFL1, HLA-C, DLX5, RPS6KB2, RPS11, FBXW11, NDUFB10, MMP24OS, SLC39A6, BCAS4, NXN, YBX1, TPP1, BRI3, SLC30A8, CYCS, RPL18, DYRK1B, TBC1D16, PCSK7, RALY, BLOC1S1, ADGRG1, ANGPT2, RABIF, MESP1, MROH1, ENPP1, EIF3E, YWHAE, NUDT14, CRACDL, MTSS2, RPL15, RPH3AL, MAB21L4, CLIC1, H4C8, CKB, SLC12A5, DENND11, EI24, RPLP2, PRR3, SSNA1, TUBB, HS6ST3, LMX1A, CDKAL1, DNAJC4, ENHO, BSDC1, CHODL, MLXIPL, PRR7, KLHDC10, OTULINL, SMIM29, STMN4, RPL36, GAMT, PTOV1, ZNF358, ANAPC16, THEM6, RPS10, CTXN1, FBXL19, ADAR, RPL14, TMOD1, SEPTIN9, PYY, TZMP1, H2AZ1, MFGE8, HDAC10, PCDH9, COQ4, COQ8A, TMEM230, CD151, RPL24, MMUT, TSC22D4, SSU72, MAP1LC3A, NOVA1, RPL13, TMSB10, MZF1, NOP53, ELP1, TUBA1A, TP53INP2, PLEKHO1, PGAM2, ZPLD1, ERO1A, ZNF445, SDHC, MRPL41, EIF4A1, ENTREP3, TAPBP, VAT1, MZT2B, NOP10, TMCC2, UQCRH, MBD3, VARS1, SEPTIN3, RPL36A, MAP3K11, YARS1, NTRK3, PFDN6, ATP5ME, FLYWCH2, INHBA, COX7B, ISOC2, THSD4, COA3, SEMA6B, DEAF1, IRAK1, STOML2, TMSB4X, SOX2, TSC2, TFPT, AAK1, FAM174C, MLXIP, GAL, CRACR2B, NACC1, RPS5, RPL32, H2AC8, CD99, CASTOR2, HAPSTR1, NDUFA11, RTL5, CYBC1, HEBP2, NIPSNAP2, NDUFB11, CISD3, CCNQ, GAPDH, DMAC2, RAB3A, KIAA0930, H2AC25, UBA52, SPRING1, SESN3, GPC2, SQLE, COL5A2, C2CD4B, SYP, CLIP2, CSRP1, CLPP, CBLN1, MRPL14, GFRA1, KCNB2, UQCR11, PTMA, SEPTIN6, LGALS2, RPL21, CLSTN2, KRT8, RPS8, MLST8, ATP5MF, SPHK2, LY6H, ILRUN, SMDT1, ISG15, TAFA5, GPI, NETO1, CRISPLD1, MSN, H2BC5, SRSF8, RPS29, RPL18A, LMO1, CD99L2, HNRNPUL2, CCDC124, RPSA, TSHR, SMARCB1, POU2F2, ARFGEF3, AGPAT1, CARHSP1, ATP6V1G2, MPST, LRCH4, COPS9, IRF9, FBXW5, RPL22, TIMM17A, LBH, STAC, CHMP4A, S100A11, NAV1, PSCA, TAOK2, LPP, RPL7L1, ARL17B, MRPS15, TPGS1, JTB, RPLP0, UBE2E3, ATP5MG, KHDC4, CCDC167, EEF2, SPATA13, NDUFS6, MAGEL2, PDIA4, HLA-A, H2AJ, RBP1, KGD4, MAPK6, ZNHIT1, COX5A, CUEDC2, GHRL, PNKD, TMEM33, GSTP1, PRELID1, MAP2K2, SLC35A4, RCN2, APOA2, NME4, PGLS, NR2F2, CALM3, COPE, NDUFS8, MSRB1, RBM7, RCN1, NACA, OLFM2, SAMD14, DIPK2A, MRPL27, KXD1, LRATD2, RPS7, HMGA1, P3H3, PILRB, FSD1, TARS3, NICOL1, GDAP1, HSF1, NSMF, MZT2A, PPDPF, PLAAT3, MDK, TBCC, PLEKHJ1, SLC25A6, NDUFA13, LRP3, APRT, RPL29, RPS23, RPP25, PRRC2A, DYNC2I2, SEPTIN1, DPYSL2, LSM2, DEF8, ADA2, MRPL12, MAP1A, C12orf75, NAPB, PIN1, PELI3, TMEM97, KCNIP1, SARAF, FLNA, RAB5C, NSG1, SINHCAF, TRIM3, NECTIN2, EXOSC6, RPL22L1, ZNF703, REPIN1, RACK1, MRPS18B, PGM5, HS6ST1, COXFA4, SNRPG, SCAND1, NUDT4, AKT1S1, PGF, NHP2, SMARCA4, CHRNA3, RPL9, TMEM219, IPO13, LIN7A, FN1, RPL10, ADAMTS9, IAH1, TMEM132A, RPL10A, TMEM63B, PFDN5, EIF5A, TPH1, PGP, RPS24, NFKBIL1, POLR2K, RPS13, LENG8, SLC35F5, RPS25, SELENON, GASK1B, JPH4, ARHGDIA, PTGES2, RPL31, SRD5A1, KIF12, TIMM10, ATF6B, BBLN, TASOR, NDUFB1, EIF1AY, RELL1, TMEM183A, PITPNM1, SMIM10L1, NDUFA3, RPS28, CHRNB2, LMX1B, RPL27A, SPTB, C6orf141, KLHL9, TMEM135, DYNC2I1, PET100, RPL6, RPS6KA2, ENDOV, COX6A1, REEP2, CZIB, EIF4EBP1, COQ10A, NENF, GADD45GIP1, USP9Y, SCAMP4, FAM89B, ZNF205, ACOT7, BAALC, SYT7, LAMTOR4, KIF19, TRAPPC3, MYG1, PRSS2, ATG4D, GNG3, NDUFAF8, COX6B1, ABCC1, EEF1A1, SMIM32, COTL1, RPL39, HMGN4, ATP5F1E, ZNF805, RTL8B, PPP1R14B, BMERB1, PRSS23, SMG7, TOMM22, PPP1R1A, NKX2-2, ASCL2, DGCR6L, SELENOK, RPS27, SAT1, CBLN2, YWHAH, FBLIM1, ZNF593, ASPNAT, DCUN1D5, NDUFV3, GUK1, ARFIP2, CCDC85B, CFAP92, GPX2, DUOX1, MRPL52, RPS20, TENT5B, CDV3, ADCY1, RPS14, MAD2L2, RPS6KL1, RPS27A, ACTB, PRXL2A, UQCR10, PCBP4, RPL23, FABP3, ZNF385D, UQCC5, DMWD, BAG6, RPL13A, SH3BGRL3, PRXL2B, WDR46, ARL6IP4, IGSF9, RTL6, ASTN2, NPDC1, SLIRP, TAGLN2, HSPB1, GRIA4, GALNT8, CDH4, OST4, HIF1A, RPS17, COX4I1, NNAT, DRAP1, BTBD17, PTHLH, MT1X, RTN4RL2, COX7A2, PLCXD1, CHCHD5, CNPY2, RPS6KA6, NDUFV2, CIAO2B, LIMD2, RPS27L, ARMCX1, DCC, FABP5, CHMP1A, HDGFL3, SCD, GMPR, TMED8, ABRACL, GLP1R, TMA7, NOSIP, RFXANK, AUP1, CRYBA2, FAU, ZNF286A, GET3, AP2M1, LASP1, RPL7, FBH1, MIGA1, PCYT2, HELZ2, ACAT2, RPL34, LRFN2, STARD10, POLR2J, ATP5MJ, LDLRAP1, FTL, PFN1, DUSP1, CACNA1D, TENT4B, PIP4P2, DLGAP4, NBEAL2, RNF187, RASGRP1, UROS, TUBB2B, SLX9, NAPA, RPS12, CSNK2B, PPP1R10, PPP2R5B, C1orf122, SMIM30, TSPYL1, TAF9, KLHL11, MRPS11, SPNS1, RPL19, ZNF580, PEDS1, RPL12, EPN1, CRK, AOPEP, CNFN, TMEM250, STK32C, A1BG, SLC25A53, COMMD6, FKBP8, SHMT2, SERGEF, MGRN1, GPANK1, ELOF1, RETREG1, TIMM8B, NRXN2, CEBPZOS, CNTNAP2, RPS19BP1, RPL37, SHFL, SRM, MCRIP2, HEPACAM2, FBXL15, RABAC1, C6orf47, POLR2I, ADRM1, PIP5K1B, FRY, RPS19, SPATC1L, RPLP1, BCAR3, GPS1, MRPL23, LSS, HLA-DQB1, CD24, CD74, HARS1, SNRPE, EIF3L, TMEM160, ZFAND5, RPL27, POLD2, SCG5, C11orf71, ATP5F1D, SYN1, PCBP2, CHST8, RPL41, ATP6V0E2, ATP6V0D1, FAHD2A, RAC3, RNPEPL1, JRK, BAX, METRN, SYT11, GLTPD2, GNG4, C6orf62, AP1S1, COP1, SNU13, GPR162, GTF3A, GPX4, PPP1R15B, CYBA, SEC61A1, MYL6B, COX5B, ATP6V1F, DGKZ, EXOC7, SLC4A2, RPL36AL, FAM162B, PRRT3, BANF1, RPS4Y1, LSM10, SYT13, RPS18, MOAP1, SF3A2, TNFRSF21, EEF1D, SLC29A4, CORO7, UQCRQ, VPS35L, PRDX2, PLCXD2, TMEM151A, SYMPK, PRPS2, SMIM26, CCNI, PPA1, KPNA2, PRNP, AP2S1, TIMM13, SNPH, ZDHHC12, GPX3, TKT, PRPF19, GPBAR1, CES1, RPL8, GPR137, BORCS8, PDLIM1, UQCC3, BORCS7, RO60, KANSL1, CHST1, C19orf53, IFI27L2, FTH1, IGFBP5, SLC7A8, SSTR2, RPL3, MEX3A, APOC1, RAP2A, DDX52, KCNJ3, TLCD3B, GSTA1, SELENOW, UBE2F, NFKBIZ, KLC2, RHOF, SLC39A3, ASCL1, NME1, PNMA8A, TECR, NFASC, SPINDOC, MRPL42, CAVIN3, UBL5, COX7C, ARRB1, FEV, SEC61G, ELOB, RAB11FIP1, CHCHD10, B3GAT1, KDM5B, ATCAY, ARIH1, UBE3C, MRPL55, SUMF2, JPT1, UQCC2, PHETA1, RPS16, TRIM8, HSPBP1, TRAF4, DMTN, SCAMP5, SHF, KIF1A, DIPK1B, MRPL19, NDUFB7, NDUFB8, FAM43A, ADI1, ADISSP, TOB2, ELAVL3, FDX2, ARC, RUNDC3A, PODXL2, RAMP1, RPL35A, MCOLN3, RHOC, SNRNP25, RBBP4, SST, TUSC2, RPS15, UBE2S, EIF3F, SURF2, ELAVL2, TCAF1, PDCD7, NPTX2, APBA2, RPS15A, CEND1, RPS26, BID, CFAP410, MYCN, MRPL50, DBP, CFAP298, SIAH2, TLE3, ADRA2A, VMP1, INKA2, L3MBTL4, EEF1B2, STUM, ZNF444, IGFBPL1, ATP2B4, PKN1, WSB2, PPP6R1, RPS4X, DENND10, NBDY, ATP5MK, ORAI2, WNK2, RPS9, CACNA1A, KMT5C, CCZ1, RASA4, LY6E, TRIM28, TMEM200C, MFSD12, SOX4, IRGQ, TAL2, H2BC15, MDGA1, RPL11, FLCN, RPS3A, SERINC2, NEFL, NDUFA7, RPL35, SLC25A23, NCBP2AS2, UQCRB, COA8, RNASEH2C, SUMO2, TSR3, KCNK17, OXLD1, PRXL2C, RAMAC, MDM4, MAZ, POM121, RPS21, ZBTB7C, PALM2AKAP2, CDK5R2, NAA10, HDGFL2, CUTA, TXN, GATD1, BSG, AMER3, ATP2A3, EMB, INSM1, ERO1B, PIP4P1, PCP4, PSMA1, NACAD, KCTD12, SYTL1, GPC4, ZBED11, RAD23A, ITPRID2, BAD, YWHAG, F12, UCP2, PRKCSH, PRH1, TM7SF2, RAB17, WDR82, UQCRFS1, STUB1, FAAP20, ATF4, DPEP1, SNF8, MRPL36, ACAP3, HNRNPA1, RIPOR1, AURKAIP1, MT1F, PTMS, KDM6B, RGS14, IAPP, PRR36, POLR2L, RPL23A, SLC7A5, NELFE, MLLT11, RAP1B, SERF2, NABP2, RPL28, STC1, CALR, ATOX1, HCFC1R1, CPEB4, TP53INP1, SLC2A11, RHEB, ANKRD13B, ASPHD1, RPS3, PRDX5, IGDCC3, PSMA2, RPS2, LRRC59, DCP1A, PFDN4, AJM1, ZNF711, RETREG3

Column: 12864_2024_10013_MOESM5_ESM.xlsx-Beta_DEGs-Unnamed_1
Genes (821): CMC4, MPHOSPH8, C2CD4B, RPL27A, AQP3, ID2, TMEM38B, PAXX, TOMM7, PIGT, NUDT9, UBE2K, MMADHC, CNBP, TM2D1, PSME2, SPRYD3, TMEM60, CALM1, DEPP1, ATP6AP2, KRCC1, SLC25A4, PLP2, MPC1, CYSTM1, DBI, RRAGA, DSTN, HEXB, ENO2, ANXA11, TMEM51, RPL23, STUB1, DAP, C1D, IER3, KRT222, CIB1, CLEC2D, SDHB, CBR1, CHMP2B, SYNGR4, EEIG1, SDHD, SARAF, TPI1, H2AC19, TSFM, TIMMDC1, TIMP1, JUNB, SORL1, TMEM126A, SP100, C15orf61, FAM229B, AGGF1, DHRS7, MAN1A2, CLTA, IAH1, IER3IP1, SMPD1, PRSS23, ATP5PD, FAAP20, AK1, CCDC28A, RPS6, MIF, LCN2, DAD1, ERLEC1, GSTO1, SPTLC1, SCGN, ITPR3, TSPYL2, AKR7A2, GADD45G, PSMB8, ATP6V0E1, UCHL1, CHMP2A, DNAJC12, KDELR1, BEX2, PSMC3, ING2, VPS29, PPA2, TMEM208, DNASE2, SHTN1, HPRT1, DEMA1, ARL6IP5, SDHC, PSMD10, MKKS, RPA3, BMP5, ISOC1, SKP1, NAA38, CPNE3, SAP18, LYSMD2, POLD4, OPTN, MAP1LC3B, PRELID3B, ATP5F1C, SMN2, NOL3, VDAC1, DDX5, DNTTIP2, SURF2, PSMC5, PSMB6, HIBADH, ELOC, TMEM9B, NR0B1, CD68, UTP11, CACYBP, OAZ1, ATP6V0C, KIFBP, ELMO1, CTSL, LRPAP1, ACOT13, RPL19, CHURC1, CDKN2C, ATP6V1E1, IFI27L2, EMC3, AK2, TZMP1, AKIP1, EIF3M, SERP1, ALDOC, ARL1, RWDD1, HLA-A, TNFRSF1A, TNFRSF12A, DNAJC8, LIMCH1, ODR4, THYN1, ID3, CFC1, TNFRSF14, RRAGD, FBXO7, EBAG9, NDUFAB1, PSMB7, GOLGA2, NDUFS4, ZNF90, NSMCE1, ENPP5, RPS14, SELENOH, RPL8, RPL4, UBE2A, H4C3, NFU1, RPL36AL, CCNQ, ACAT1, MYL12A, UFD1, PCNP, SSR4, SAMD11, RNF181, QPCT, MED4, SMDT1, LTBR, GPX1, PSMC2, LAMTOR1, HLA-E, TAF7, GADD45GIP1, BOLA2, SIVA1, FKBP5, DNAJC19, ARPC5, DNAJC15, BLOC1S1, TTC1, BAG1, MOCS2, TRMT112, ASAH1, DAP3, DHPS, C1QBP, RAD50, TMED10, MTRES1, BRIX1, RAD23A, SLC6A6, TUBB4B, NDUFA12, SSBP1, CHCHD2, TRAPPC5, MVP, GADD45B, UCHL5, NDFIP1, MRPL23, RPL11, TMEM14C, CMBL, BUD23, CNP, UROD, NMRK1, REG1A, ANAPC16, GAD2, NDUFA8, PPCS, WBP2, SMN1, NDUFB6, CTSA, CD9, PDCD6, COX7A2L, BHLHE40, NAP1L1, GYG1, APOBEC2, CPE, TCEAL9, GNG7, GATD3, COPRS, FAM114A1, FUCA2, DUT, ABRACL, RBP4, MRPS23, TM2D3, RPL24, MFSD1, ZCRB1, PYCR2, TMEM128, ST14, PRPF19, TOMM6, PFKFB2, TOMM5, CIROZ, ZMAT2, RASGRF1, PARM1, ALDH9A1, POLR3K, AIG1, RAB13, IL20RA, ZFAND1, ACAA2, IFIT1, IDS, C7orf25, CALM2, MCEE, OSTF1, EIF2B3, NDUFB8, COX4I1, YEATS4, LOC728392, PDLIM1, HSF4, CMAS, RAB31, TMEM205, OCIAD1, PIGY, POLR3GL, CLU, HLA-B, PDHA1, PPA1, RGS16, SCN1B, TCEAL1, ERP44, EMC2, GADD45A, PPIE, DPM1, EPCAM, FUNDC2, GRN, LAMTOR3, PSMA3, CTSB, CEBPZOS, MPV17, SPCS1, CRYL1, EEF1G, NENF, PPP1R1A, CHMP5, BNIP3L, PSMB10, SDCBP, EIF2A, LGMN, SEC11C, TCEAL3, NPM1, PRNP, LMNA, PSMD7, RNF6, B3GNT9, PSME1, SMIM11, BOLA3, RTF2, SBDS, PABPC1, LTAP1, CFAP298, DPM3, HINT2, SRP19, GON7, ATP1A1, TUBA4A, WDR83OS, CDKN1B, PGRMC2, NAPA, MRPL34, DUSP26, FDX2, GNPDA1, RAMAC, ERP29, CCDC47, NUPR2, EIF4A2, PDIA3, DEGS1, EIF3D, GUCY1B1, RPS27L, CEBPD, CCT8, CLTRN, EIF3L, CCND3, PPT1, ATP5MC2, EID1, TPM3, DEK, CDKN1A, PERP, LAMP2, TMEM61, SOD2, BCAP31, MICOS13, AMZ2, COX7A1, OAT, MRPL40, CAMLG, PSMA5, CD63, RASSF5, TOMM20, ABHD3, TM4SF4, TYW3, GPX2, UCN3, DRAM2, TMEM70, TEX30, C2CD4A, PSMB2, SCGB2A1, SIL1, FAM162A, CAPS, VTI1B, SLITRK4, CDCP1, MTLN, PSMA2, BLVRB, ELF3, MRPL32, CHMP1B, PEBP1, ARF1, COXFA4L3, TVP23B, IFT25, TXNDC15, HADH, CREG1, GAPDH, CDK2AP2, SUCLG1, ATG3, PSMA1, RASD1, SPP1, GDF15, TMBIM6, PSMB3, RPA2, CD46, LYRM9, ARPC1A, SNAP25, SCPEP1, TMEM17, PSMA6, HSBP1L1, NDUFA10, CYP51A1, TPPP3, KCNK1, CDC5L, TMEM126B, ZNF706, TMEM230, ALDOA, CSTB, HTATIP2, VAPA, PSAP, ACP1, CFAP95, SNRNP27, RPS25, DCK, RPL26, TIMP2, COPS7A, LMAN2, EDN3, PRR13, TSPAN12, MRPL18, ITM2B, MMP24OS, GOLGA4, PRDX3, ANKRD12, ANP32E, TSR2, PAGR1, HMGN5, ATP6V0B, TMEM109, SMIM26, TSPAN13, ATP6V1D, RPF1, SURF1, DDIT3, SRSF5, EIF3K, SOCS2, LACTB2, ZNRD2, PTGR1, CIRBP, GSN, SNX10, SLC39A1, MYL12B, EXOSC9, SPRYD7, ALOX5, ARL2, VAMP8, PIM3, RPS4Y1, ADGRG1, DNAJB2, CCNG1, CDK5RAP3, SNCB, HMGB2, PEX2, SUMO3, NDUFA13, REG1B, SELENOP, STX1A, HERPUD1, CRYZ, CLN5, FUCA1, SERPINA3, UXT, SLU7, GRPEL1, ORMDL1, GDA, ANXA2, TAX1BP1, TMED6, U2AF1, DCTN6, RPL10A, SRP54, CD82, NDUFA11, GCG, RPL15, RPL14, ANXA5, PSMD9, EIF3H, BEX4, BAG3, TUBA1C, WASHC3, MCUB, GHITM, EMP3, RAB24, CLDN7, GPN3, PTPRN, BEX1, ATRAID, SUMO2, CTBS, ARF4, ARL6IP4, TSC22D1, NDUFA7, C9orf78, SARNP, PCNA, SIX3, ARV1, CISD2, TRAPPC4, HEBP1, PRDX4, GPX4, HSP90AA1, NDUFC2, HNRNPDL, PGK1, GNPTG, CDKN2A, ENDOD1, TSPO, CD55, TSPAN31, NUDT2, SNRPD2, UNC50, RPSA2, NUDCD2, RPL36A, NUCB2, PEMT, DYNLT3, NTPCR, SVIP, SPART, APLP2, PHYH, NDUFAF2, EBNA1BP2, MGST3, SERF1A, SMIM29, RETREG1, IL6R, GSTP1, ATP1B1, B2M, ORMDL2, CAT, REEP5, DDX47, FTL, SELENOF, TMOD1, SQSTM1, VWDE, DGUOK, TMBIM1, DNAJB9, NDUFC1, POLR2C, H3-3B, GEM, MYDGF, SCG2, METTL5, TMED9, CISD3, TXN, HAX1, ADCYAP1, GLO1, GSTO2, GABARAPL2, LARP7, RBBP8, PSMD14, RTBDN, GPM6A, SRI, CFAP68, ID1, LIN7B, TMEM59, NACA, NSMCE3, SSR3, HDDC3, ARPC1B, ANKRD39, MRPL24, BTG3, SELENOK, TALDO1, PAM, PPIG, HLA-C, CAPN13, CMTM8, SERPINB6, ACSL1, VAT1L, TMEM35B, C14orf119, DDX24, TMEM219, NFE2L2, PSMD8, NHP2, EIF1, LAPTM4A, SNX3, NPTX2, CD59, CHGB, TMBIM4, PNRC1, LAMP1, DARS1, LDLRAP1, EEF1D, SMIM15, HEXA, MRPL46, TCEAL4, YWHAH, TMEM141, CD14, COMTD1, COPZ1, CCDC59, MBD4, PLOD2, TMF1, MTIF3, SNU13, PLAAT3, NANS, MRPL57, PRMT2, GUK1, SCG5, TKT, KRT10, FTH1, PRDX5, SHISAL2B, SELENOM, STN1, PKIB, PSMB4, DPP7, SDC2, ANXA7, TCEAL8, TERF2IP, PRDX1, NIT2, HSP90AB1, LAMTOR5, NCBP2AS2, FAM174A, NGRN, CCDC107, ARLN, CWC15, RPS20, REG3A, HDDC2, PAIP2, IL13RA1, METTL23, SCG3, ARL6IP1, PDXK, PSMB1, SMCO4, ETFRF1, PIR, NOL7, RHEB, PEPD, NACA2, FKBP2, MDH1, SYF2, PPP1R15A, SRPRA, MAFA, PMPCB, LURAP1L, DDIT4, MRPS35, UBXN1, TUBB3, S100A11, GABARAP, NDUFV2, SOD1, MSS51, FYRD1, VGF, NFKBIA, NDUFB3, PAPSS2, TMEM14A, PSMD6, RPS17, EMC4, NDUFB9, FAM3B, RNF13, BHLHE41, BCKDHA, G6PC2, RPL13, TSPAN1, KRTCAP2, COMMD3, RPL17, NDUFAF3, ACADVL, NAXD, HSPB1, PIGP, MRPL1, LGALS3BP, TNFAIP8, SPR, ANP32B, DDT, TMEM106C, MTCH1, ADM, PDK4, PON3, SMIM19, NPY, ISCU, SH3YL1, S100A6, PIP4P1, GPX3, PHF1, PPY, PLPBP, BET1, CYB561D2, HPF1, MRPS18C, ATP6V1G1, ENO1, RPS11, RPS4X, GSTT1, SURF4

Column: 12864_2024_10013_MOESM5_ESM.xlsx-Beta_DEGs-Unnamed_8
Genes (1676): LMTK3, ILF3, ABHD2, PTBP2, PPP3R1, STXBP1, SLC7A11, CARS2, ZNF804A, FOXJ3, MRPL19, DNAJC18, ZBTB35, FURIN, PDZD8, NOL4, MEF2D, UGGT1, CRIM1, CLINT1, FIP1L1, GRAMD1A, TMEM41B, ZRANB3, MAGT1, KMT2E, DDX6, VPS53, PPP1R21, TMEM181, MARCHF8, NT5DC2, CBFA2T3, TMEM108, CHD8, RUNDC1, YIPF4, PURB, SLC16A9, SYNE1, PRSS1, GRK6, COBLL1, ZZZ3, RFX1, SCMH1, RAP1GAP2, TBC1D16, UBR1, RPH3AL, SCFD1, DDHD2, PHF10, TMEM123, MYT1L, DCAF16, KNDC1, NF1, PSD, DUSP1, FXYD2, ZMYND11, HNRNPLL, GPI, TBL1X, SVOP, CCNT2, AGAP3, POGK, PTPRF, ZKSCAN1, RMND5A, C6orf62, SMARCE1, ROR1, RMDN1, CAMKMT, FTO, C21orf91, NFATC2IP, MAPRE2, FOXK2, MCL1, GARRE1, GALNT2, PPP2CB, SND1, ADAM17, TES, STON2, MAP2, ELMO2, PTAR1, WDFY3, TSPAN2, CDK8, SENP6, SSBP2, ATP13A1, SAMD12, LTBP3, KAT6B, TUT4, MAZ, SLBP, SSBP4, CLSTN1, ERO1B, ZC3H3, SHPRH, PPP1R9A, DLG5, ARFGAP3, PARD3B, ZFAND5, RIMS2, ANXA4, NFAT5, CCDC6, CBR4, DIP2C, ICMT, TMEM192, LIMS1, PITPNA, SRSF4, PTPN18, SLC25A29, AOPEP, DCAF11, PLEKHA5, BCAS3, MECOM, DACH1, RCAN3, PHLDB2, COP1, GLG1, ITPK1, ASPNAT, ARHGAP5, ATP13A2, FRAS1, MAPK11, GPS1, SDK1, EMC1, LARS1, MAPK14, CHD1, SLC2A4RG, MACF1, TCAF1, GCK, EIF2AK4, TBCK, NRSN2, MAP4, CACNA1A, PTPRE, NUCB1, CD2AP, NIBAN2, ZC3H7B, GPC6, RAP1GDS1, SMAD2, CNTN4, TRAK1, SHTN1, NKIRAS2, H2BC5, PICALM, GLIS3, FEM1B, ATRNL1, SCAPER, NCKAP1, CAMK2B, EFNA5, CNTNAP2, DSCAML1, TNRC18, HIPK3, POLR2A, MTMR2, DCBLD1, ZDHHC21, MBOAT2, PWWP2B, COMMD1, RGS7, RNF138, PALM, ATF7IP, AMN, KMT5B, YES1, RUFY2, RNF19A, PDZD2, ZNF91, CACNB2, RNF4, NELFB, PITRM1, CCDC57, MBNL1, MAP3K2, DNAJC1, THEM4, NRCAM, ITGA11, PAX6, STK4, HSPA1A, MED13, UBE2W, WDR26, AP3B2, DAG1, ZNF652, SFXN1, PCMTD2, DIAPH1, CKAP5, RAB3GAP2, OPA1, TBC1D5, CUL7, EP300, WASL, TAF15, MAF1, SINHCAF, DNAL1, RPRD2, CCDC88C, RBM4B, GPD2, RAB3IP, ARHGAP32, MICU2, SCARB1, MLXIPL, MARK4, RHOT1, GMCL1, JMJD1C, JAM3, TSPAN3, GMPS, NOL4L, SUPT20H, CLIP1, CEP112, GALNT11, PRR14L, DST, SMG5, MYO6, CACNG4, EEF1A2, ARVCF, PACS2, DNAJC5, KLHL1, TBL1XR1, FAM13B, CASR, RC3H1, BTBD1, DCAF6, FHIT, GTF3C4, VPS13C, BAZ1B, CACNA1D, CCDC88A, FUT8, SEC31A, SETBP1, KCTD20, ALPK3, TERF2, CDS2, FAM168A, STAU2, LPCAT2, ZNRF3, ALCAM, FZR1, BLTP2, CDON, LRP11, RBM27, GON4L, FAM117B, PI4KB, FMNL2, DCAF12, PKN1, TMC4, MAPK10, JAKMIP2, CNOT6L, RTN3, EXOC6B, PIK3C2A, ANKRD13D, FMC1-LUC7L2, FAM193A, ATN1, HERC4, HIPK1, BRPF3, USP15, SAMD4B, KLHL23, LRCH3, SLC2A13, ATP13A3, ZCCHC7, PARD3, PCMTD1, DPP6, MBD2, PLCB4, SYNRG, FOSB, CYFIP2, FAT1, ANGEL1, MACO1, MMP15, NPRL3, EXOC3, CPQ, CCND2, APBB1, EYA2, PTP4A3, POGZ, ZNF431, DAPK1, RCAN2, CALR, LARP4, LRPPRC, ACOX1, TRIM28, CMSS1, RALGAPA2, ARFGEF3, SLC33A1, KIF12, CREBBP, TMEM263, PCM1, DENND2A, SUPT3H, RUFY1, EMC10, PAFAH1B1, MTMR6, BRWD1, STAM, PATJ, NAA30, AMACR, ILRUN, NEXMIF, LPCAT3, IQGAP1, DENND1A, TMEM127, ZNF395, POM121, MACROD2, FUBP3, CARMIL1, GMDS, RLF, TTC19, XPNPEP3, PCLO, SPATA7, BCR, SLC25A53, ZNF33A, WWOX, PEX5L, PHC3, VKORC1L1, PACS1, PLAGL1, DLGAP4, SLC4A7, PRPF8, SENP5, STAG2, ARHGAP1, MTMR7, BCL2L11, ARL15, XIAP, TAOK2, PCNX2, ZNF280D, APP, CCSER2, XRCC1, SCD5, EGLN1, WDR41, AHCYL2, EXT2, KDM3A, ZSWIM5, RGL3, PDCD4, SPEG, CYYR1, TBC1D20, MCC, CHMP1A, SFMBT2, HSPH1, LARP1B, CFLAR, CHD2, PDE4DIP, ZNF397, IMMP2L, PLPPR5, ADGRG1, RPN1, BCOR, ARID2, ACYP2, PHYHIPL, ELP3, HP1BP3, SEC61A1, PRKCI, NUP210, CDH22, CERT1, LRRC41, TTC3, UBA6, PHIP, CSNK2A1, DYRK1A, CACNA1H, GCLM, GPHN, PTPN1, LDB1, SMG6, ALDH3A2, ATP2A3, PTPRD, AKAP9, ABHD16A, ZDHHC2, ADGRL1, CREB1, ATXN3, CTCF, TWF2, MYT1, BICD1, ELF2, SLC11A2, SYNE2, WDR48, TNKS, UGCG, DMTN, SREBF1, CSRNP3, TTC17, KDM6A, SESN1, SMARCAD1, SPATA13, NRDC, EYS, YEATS2, NAP1L4, AVL9, CLASP1, ESCO1, DOP1A, MTURN, APPBP2, CDIP1, KMT2C, SOS1, KRAS, NEO1, SH3GL1, GNAO1, COG6, CPLANE1, ASXL3, MAP2K4, ANK3, SLC39A11, CUL5, ARID4A, BIRC6, MINK1, ZNF518A, ZMYND8, ABCC5, UBR3, NAA15, RBM33, ADGRV1, MTHFD1L, TENM3, ZNF3, HIVEP3, VOPP1, LRP6, ANKS1B, MICU1, KBTBD6, GPRIN3, CSNK1G1, DACH2, CPSF1, GRB2, SNX1, C2orf68, SCAMP1, MBNL2, KIAA0232, ZSWIM8, FAM222A, HUWE1, PSMD5, MEGF8, DCTN4, DIDO1, STAG1, GTF2A1, PHTF2, ULK1, SMG7, HECTD1, TRIM8, BSN, HBA2, OBSL1, TESC, NFATC3, CACUL1, POLRMT, SNX29, VPS39, TRIM27, GPBP1, CCSER1, ZNRF2, KANSL1, PRRT3, EXOC4, ANKRD13C, UBAC2, KIF3B, EZR, RAB6A, NKX2-2, IRF2BP1, OPA3, ABHD12, OXR1, MEIS1, ISG20L2, FER, FBXL4, TACC1, CNTNAP4, SAMD5, PPIP5K2, KDM3B, DNM2, EFR3A, SOCS6, BOD1L1, ORC3, VASP, HMGCLL1, LUC7L, CRIP2, MON2, PPP1R16A, SKIL, VPS13B, KIAA1549, MARK2, MAP2K7, HSPA1B, HERPUD2, MINDY2, MKLN1, PCCA, KCMF1, SMURF2, SIPA1L1, MRTFA, TSC22D4, RASSF7, ZBTB43, TESK1, MGA, MYH9, CDK14, NCOR1, UNC5D, APPL2, SEC24C, TBC1D23, NTNG2, ABHD15, TOR1AIP2, NUP62, MLEC, GLIPR2, UNC79, RALGDS, GPATCH8, SNRNP70, GOLPH3, MAP4K5, BAZ2A, CD151, PDE8B, QRICH1, AFTPH, TP53BP1, HDGF, POM121C, ERI3, PPP1R12A, BCL9, FLOT2, CARM1, RORA, RAB22A, ZNF445, MYADM, SLC38A10, CHN1, POMGNT1, ARIH1, DCP1A, ABHD5, DNAH14, RSBN1, C21orf58, MDM2, PPM1B, WDR33, INTS6, YPEL2, MARCHF7, DENND4C, ZFAND2A, KCNH7, DNMT3A, LONP2, DOCK3, ATG13, N4BP1, DOCK1, EML4, MEMO1, YTHDF1, PTPRM, FBXL2, GTF3C1, PTK2, MAP3K4, CLCN3, ITGAV, ABL1, DMWD, LINGO2, TSGA10, VEZF1, PHF3, BORCS7, ZFP91, HOOK3, RAB29, SPTBN4, PRKN, SPPL2B, PNPLA2, USP3, TLK2, SATB1, KCNK16, PPP4R3A, UBP1, CSNK1G2, GNB5, FAM135B, ELF1, SERPINE2, BIVM, R3HDM2, TOX, WDR20, RO60, MIB1, LNPK, FRYL, UNC45A, SNX27, VEGFB, SKIC3, COPB2, CAB39, DENND5B, FSD1L, PIK3C3, VHL, PRR4, FAM168B, SBNO1, CAMSAP2, GGA2, WNK3, AGBL4, PSD3, KDM1A, TBC1D14, RABGAP1, ENTPD4, PLCXD2, BMPR2, SOBP, IFT81, RFX3, RNF121, GSR, CALU, ZRANB1, SMARCC1, UBXN2A, UNC80, CTDSP1, PRDM2, TRIP11, SECISBP2L, ZNF800, PHF21A, MGAT5, ABCA5, ISYNA1, GPD1, TRAPPC9, ZFYVE16, FRMD4B, CBLB, NT5C2, TPD52, HGSNAT, SH3GLB2, USP48, RABEP1, NNAT, ZBTB20, SETD2, GNAZ, PFKL, TMEM53, TASOR2, DDI2, FAF1, BBX, SS18L1, STK40, GIPC1, ZNF821, ASCC2, LAMC1, CYRIB, IVNS1ABP, PDE5A, EPC1, ROBO1, CLPS, IRAK1BP1, CCDC186, TAOK1, KALRN, ARFIP1, PTPN4, ST18, EPB41L1, GPN2, FBXO11, PEX26, SP3, NPLOC4, CDC42BPA, CLASP2, CDC34, KLHDC10, CDKAL1, LRRTM4, HIP1, INTS3, CASK, TET1, LYST, KCNJ11, TRPM3, XKR6, CBFA2T2, MAPRE3, TBC1D10B, APC, PTPRK, CDK6, GIPR, TNS3, RABGEF1, GPATCH2, KDM4C, SULF1, SLC43A2, STX5, CDC73, AGTPBP1, VPS51, DPP10, DIP2B, SPOPL, PPP1R14C, NUP98, ROBO2, LCORL, CNST, STK32C, R3HDM1, PCDH17, NUMA1, ARHGEF12, PTEN, CRK, CEL, NPAS3, GKAP1, AGO3, NCOA1, KCTD17, RNF2, LSM14A, PHACTR2, MAP2K1, SORBS2, RAB10, MRPS18B, ZDHHC17, ASB9, PES1, PPM1L, CEP164, CAMK2D, RNF40, KIAA1958, IP6K1, GFOD2, TANC2, SERGEF, ECE1, RBPJ, CA8, FBRS, ZDHHC20, C1orf50, ZFC3H1, SSH2, CAMSAP1, LRRC61, CEP290, TLE5, RXYLT1, MLLT10, DSTYK, CERS5, SEMA4B, TOB2, DIS3L, SORT1, PTPRG, MARK1, CPD, ZNF655, SNX9, CPA1, FOXO1, PKNOX1, CACNA1C, KLF10, DHTKD1, SFSWAP, PRKCSH, ITSN2, ZNF609, RASAL2, TMEM106B, MEGF9, AGPAT2, NEK1, CNNM2, TNIK, HS6ST3, GFPT1, PCCB, WDR59, CHCHD3, GRK3, TMEM65, FFAR4, ASXL2, CLCN4, CAPN7, NEUROD1, NSMF, RAB8B, AUH, FBXO42, SEL1L, ESYT2, MATCAP2, ITSN1, HNRNPUL2, STRBP, SRPK1, ABLIM2, COA1, PPL, AGAP1, OSBPL9, MAX, CDK5R1, BACE2, CYB561, KCNH2, CC2D1A, PEG3, RALY, USP7, ZNF814, KCNMA1, SCAP, KIAA0319L, MAGI2, GRIK2, GAA, DSG2, DCAF5, COMMD10, DGCR2, PLXNB2, UIMC1, TARS3, FAM20B, CTNNA2, CMIP, GPBP1L1, CEP68, BRD7, PLCXD3, GIT1, FAM161A, BPTF, ARHGAP12, FYN, SEC16A, RHOB, DHRSX, RUSF1, ACAP2, SLC44A1, SF3A2, DIXDC1, ZNF106, IGF2R, SEMA6D, AP1G1, KCTD7, EIF4G1, SIAH2, ARRDC1, TNPO3, TRIM37, ENPP2, SMIM14, MYCBP2, LARGE1, KPNA4, PTBP3, GPS2, ATP2C1, DHX15, PDCD11, GNAS, AGPS, BLTP3B, RABL6, ODF2L, SLC17A5, ZBTB4, DFFA, MAGI1, MAN1A1, ABCA3, ZNF516, SPECC1L, MPP2, ERGIC1, IPO7, CDC27, NPTN, ELAPOR1, OSBP, ANKRD26, KCNK3, OSBP2, BTBD9, TENM2, FLNB, PPP3CA, SLCO3A1, IMMP1L, BCL7C, SOX6, AKT3, GBF1, SPAG16, ATXN10, FAM171A1, SEMA6A, IER2, CST3, PRKACB, PIP5K1A, LDLRAD3, MBD5, OXSR1, CCDC92, PLEKHA6, GIGYF2, NDUFS1, BCAR1, UBN1, JUN, CTDSPL, PHTF1, PPP2R2A, PRKAA2, ELP4, ASIC2, HECTD4, KDM4B, SOX5, CTNNA1, DOCK10, GAPVD1, ACBD6, ZFR, SPTBN2, LONRF2, FBXO16, UBAP1, PPP6R3, ALDH18A1, CTNNA3, NPEPPS, VPS41, CORO7, REV3L, UBE3C, CPEB3, VWA5B2, TIAM1, PPP5C, DYNC2I2, TRPM7, ASCC3, USP47, CERK, NOP58, MRTFB, DDR1, MTREX, GLUD1, GPATCH2L, FAM234A, PPP2R1B, LGR4, PPP2R5C, FOXP2, CSTPP1, DAXX, PCSK1N, RHBDD3, SCAF1, ZBTB41, FAM120A, MAB21L4, MBD3, BTG2, FBXW4, ATG10, DNAAF9, PACSIN2, NR6A1, MED27, PLEKHG3, DCDC1, PDZRN3, PPP2R5E, LRFN2, NUMB, RNF130, DYRK1B, ATXN2, CERS4, SMARCC2, SEPTIN2, LYRM4, PRKACA, RB1, GATAD2A, ADAR, HERC2, CSNK1G3, SUCO, SMC5, ATF6, HYCC2, NUDCD3, APBB2, CUL2, VWA1, SYT7, EXT1, VARS1, SIM1, MCMBP, PBXIP1, MAPKAP1, LRBA, CWC27, PPFIA1, DHX30, BAIAP2, AEBP2, FOS, IBTK, CORO1B, KLHL29, ZNF664, CEP126, RERE, HTT, RCOR3, ADRA2A, RBM26, RAB11FIP4, PRRC2B, DNM1L, SEC23A, PPP2R2D, HOOK1, UCK2, SIPA1L2, ABR, PCNX1, NPDC1, SLAIN2, EML6, TRPC4AP, ERC1, KLHL8, MYO5A, MAPKAPK3, ANKFY1, RIMBP2, TSHZ2, WDFY2, AGO1, PDSS2, ANO10, KCNMB2, VPS33A, SDCCAG8, ACVR1, FOXP1, EDARADD, ZNF331, SMAD4, SGMS1, PAN3, PDE4D, MBP, SYT14, TAPBP, KLF13, NALF1, ZNF48, SAMD1, SPIDR, RPRD1A, KLF12, RGS9, ITM2C, ARHGAP21, RFX6, DNAJC24, LRRC58, KLHDC3, COG5, CENPB, CCPG1, POLK, ZNF638, ELFN2, AUTS2, NHLRC2, RNF10, ECHDC2, TSPAN5, SMG1, DTNBP1, MYH14, MAML2, JAZF1, SRPK2, KATNBL1, NTN1, VTI1A, CSNK1A1, MAML3, LPGAT1, HDAC5, SLC7A2, SCYL2, RNF216, NR2C2, ZNF146, MSI2, RABGAP1L, PRKAA1, THRAP3, PDLIM5, FNBP1, EFCAB14, TOM1L1, ARRDC3, ZFAND3, ATF2, LMAN2L, FUBP1, NECTIN1, SETX, PRKAR1B, RHOBTB3, ADAM9, ACSL3, TCF12, MEIS2, TMTC2, AKAP13, URGCP, SPAG9, MAP4K3, FMN2, KIF13A, MFSD12, TBC1D9, TRAP1, ANKIB1, DHX40, STXBP4, CCDC14, THOC2, NFIC, CPEB4, NME7, PHF2, NMNAT2, ABI1, CCNT1, MNAT1, NOL10, ARRDC4, PIGU, NARS2, TMPRSS6, PHACTR4, EPN2, TBC1D15, ZNF791, ZNF148, TPR, HPN, DENND4A, VEGFA, UBE2E3, C1QTNF4, CADPS, PTPRN2, HNRNPD, PNPLA6, HIF3A, PPM1E, RAB28, SGSM2, MFAP4, UBAP2, KIF1B, SPATS2, FAR1, TRIO, ATF7, STX8, TBC1D22B, AP2A1, PLPP5, MED24, KCNT2, ZFP90, FNBP4, ANKS1A, CYP20A1, SSTR3, SPTB, PTBP1, NLRP11, ATMIN, CMTM4, ARID4B, TAPT1, SNAP91, KLF3, PGCKA1, NUFIP2, RFX7, CNOT4, RAB3GAP1, TMCC1, KLF7, ATP6V0D1, XPO6, ZNF608, HSPA4, GOPC, TTC28, ABHD18, IFNAR1, IVD, ARAP1, ARSD, UBE2K, FOCAD, GLYR1, NGLY1, ANKH, GCFC2, CNOT2, RNF149, CDK12, CDC42EP3, KRIT1, KMT2A, TBC1D4, FBXW11, SOS2, GLS, TRAPPC12, WDFY1, PKN2, EDIL3, EPB41, MED13L, MED25, PIAS1, CFAP36, CRTC3, RALGAPB, SVBP, PSPC1, MDFIC, PTPN3, TOP6BL, SEZ6L, PLEKHM2, SCAF11, XPO1, HIRA, SUN2, MADD, DIP2A, RBM47, INVS, UBR5, ATE1, CELSR2, KCNH8, RREB1, TAOK3, TNKS2, SNX14, GOLM2, PAK4, FOXP4, IGF2, MLLT6, KLC2, BTRC, SIRT2, ARHGEF9, DMXL1, KLHL28, PCSK1, ELP2, TMOD3, EEA1, DBT, CALD1, TBC1D22A, ZNF644, MLF1, SNX24, CUX1, KIF2A, ZMYM5, RAB11FIP3, PIBF1, IGF2BP3, ATP8A1, ITFG1, NF2, GALK2, RRP36, PTK7, RAB11FIP2, BAIAP3, YLPM1, RBM6, AQR, KLHL7, SRGAP3, PIGM, CDK13, VPS45, FBXO21, ZMYM2, PPP6R2, NCOA2, MKNK2, STK32A, IGF1R, KAT6A, SCAF4, DPH6, USP33, IQCE, MTCL2, ARHGEF10L, ANKRD6, PCNX4, SLC39A13, SLC30A9, ANKRD17, TAB2, INTS1, GSK3B, TSC2, TCAIM, ANKHD1, MED1, KLHL20, URI1, RSU1, NRXN1, RICTOR, PREPL, PGPEP1, MATR3, NFX1, EPS15, TCF20, NISCH, SEC24A, UBE2O, ESRP1, CNTN1, ZNF358, KPNA1, TXNIP, TCERG1, EMID1, LRCH4, SNX13, TJP1, LCLAT1, PELP1, CORO1C, SBF2, PHF20, DOK4, PACSIN3, SIK3, WAC, ATM, RAB3C, KATNAL1, DMAC2L, CHKA, RNF41, PDLIM4, MGRN1, GNA11, MEF2A, CTRB2, AKAP8L, CTRB1, CRACD, TAF3, TSC22D3, FBXO17, DRC8, ADARB2, CASD1, HDAC8, RBM10, ICA1L, PTPRS, MYO10, CUL4B, RBFOX2, MMS19, UNK, GNL1, RNF213, UBE2E1, ECEL1, KCTD1, SVIL, HSPA13, ZMIZ1, PRRC2A, XPO7, UBE4A, TEAD1, MECP2, ATG7, PHLDB3, HACD3, SIPA1L3, MED16, KDM6B, IWS1, OSBPL8, CSNK2A2, COG8, SPOP, WIPF2, DIAPH2, ITCH, YY1AP1, SLC35E1, VGLL4, CUL3, MIER1, DTNA, GNG4, MTA3, VPS8, USP34, EXOC2, FBXL17, PTPRA, NAA25, EHD1, YAF2, ZC3H11A, REV1, SZRD1, FARP2, TTLL7, SMIM7, LIMA1, CHST9, CHD9, DMXL2, RAPGEF2, BMPR1A, PATZ1, ATP6V1A, ADD3, UBAP2L, TENT5C, STAT3, FAM107B, WASF2, ASH1L, TGOLN2, IPO5, TPP2, CHST8, DCAKD, WNK1, CRKL, ACBD3, HS6ST1, CPSF6, TCF4, EIF4G3, CREB3L2, NBR1, KIFC3, INSR, CCDC32, CKAP4, ELAVL4, SCRN1, NIPSNAP2, TMEM238, PIK3R2, ELOVL6, EGR1, LMO7, TMEM184B, MEST, TBC1D9B, KDM2A, CNN3, CNOT11, ZBED3, SLC37A4, SLC37A1, PPP4R1, BRAF, RAD17, KCNB2, STK33, TRIP12, BAZ2B, MYO1D, SST, BRSK2, DLG2, EDEM3, ACTN4, FAM171B, SLC30A8, OLFM2, MIA2, LYRM7, TRERF1, C3orf38, ABCA2, NEBL
